Paper: PMC12554488
Gene lists read by software from the paper's tables and supplementary files (Rummagene). Names were converted to human gene symbols, whatever the organism studied; row order is not kept.

Column: tcr-14-09-5281-supplementary.pdf-1-Gene
Genes (26): ITM2A, BIN2, XCR1, PTGER2, KLRK1, BCL11B, IKZF3, KLRD1, CD226, UBASH3A, IKZF1, EOMES, ZNF831, GPR18, SLAMF1, CD3E, TESPA1, CST7, TRAT1, CD6, CD5L, SLA2, ITK, CTSV, SPN, FLT3
